Paper: PMC9494810
Source: Rummagene, which extracts columns of genes from supplementary tables. Genes are given as human symbols even where the study used another organism, and not in the table's order.

Column: 12894_2022_Article_1103.nxml--Gene_symbol
Caption: fold changes, and corresponding degree values for the hub gene are presented in Table **4**  The fold change and degree values for the hub genesCDH1ACTA2COL3A1TPM1ACTC1ACTN1IGFBP3PPARGSDC1EPCAM
Genes (10): ACTA2, ACTC1, ACTN1, CDH1, COL3A1, EPCAM, IGFBP3, PPARG, SDC1, TPM1
